Source: Rummagene, which extracts columns of genes from supplementary tables. Genes are given as human symbols even where the study used another organism, and not in the table's order.

Genes (434): PDPK1 FFAR1 HDAC3 HDAC5 GRM2 HNF4A NQO2 CHEK1 MMP1 HTR2C HTR1B SELE SREBF2 EEF2K PTGES2 CES1 KCNMA1 ABCB1 S1PR3 DYRK1A LTB4R CXCR1 MAPT SLC16A1 ALDH2 CCNT1 PSEN2 MET CHRM2 ALOX12 AR TBXAS1 MIF CCNE1 CXCL8 CAMK2B MAP3K12 RORC PIK3CG LGALS4 TK1 MPI HSP90AA1 MPG HSD11B2 GSK3B PI4KB MCL1 ADK PYGM CFTR TLR9 ALOX5 SLC22A6 CA1 ALPG S1PR1 RPA1 FNTB LDHA APP P2RX3 LCK NR1H2 CTSB CNR2 SYK PLA2G2A HDAC9 TUBB1 SRC PTPN6 NAE1 KLK2 CYP19A1 SLC6A2 CDC25A F10 STAT3 TERT FBP1 MMP9 PTGS2 PLA2G10 CYP1B1 FUCA1 BACE1 BRAF HSP90AB1 PLAU CA5A CA14 HDAC6 GPR35 CA5B NEK6 TNKS2 AKR1C2 MANBA GLRA1 GRM5 ST6GAL1 MAPK3 HTR2B PLG AURKB SLC29A1 DRD3 MAP3K7 CBR1 CES2 SNCA SLC22A12 CDK6 OPRD1 ABCC1 RPS6KB1 EPHX2 IL2 PLA2G4A BMP1 RPS6KA5 DHCR7 HEXB MMP3 AMY1A FABP5 PLA2G1B IKBKB CA13 CYP2C9 DAO GRK6 LIG1 CDC7 CDK4 DAGLA PLK1 PPM1B ICAM1 ALOX15 BCAT2 MAPK9 MTOR ALK FGF1 AKT1 CA3 GSTA1 CA9 MMP7 HPSE NR1H4 CASP1 TNF HEXA AKR1B10 PREP PIN1 PIK3R1 FYN PDK1 KDR GBA1 NEK2 OPRK1 PTGER4 SLC5A4 CDK2 ALPL PTGS1 PPARA PTGER2 AGTR1 DYRK1B PTGIR EGFR DRD2 AKR1B1 PIK3CB RXRA FGF2 PYGB TOP1 PIK3CD SIRT2 CCNB3 PDE4D AURKA ACHE PIM1 PSEN1 INSR SRD5A1 PTGDR2 MPO WEE1 MMP12 LDHB LGALS9 CYP2D6 ALOX5AP PPP1CC ADA HSD17B1 CALM1 CA2 GLRA2 ADRA1D ADRA1A NR3C2 CPT1A NR3C1 APEX1 OPRM1 TAS2R31 FABP4 SERPINE1 ESRRB G6PD ESR1 TYR MAOB DNM1 CYP2C19 HSD17B14 SLC28A3 SIRT1 NOS2 CNR1 IGF1R CD38 KDM4E FOLH1 XDH PTGER1 NR1H3 HTR2A HSD17B2 ERN1 F2 AXL APH1A ECE1 PSENEN NCSTN NR1I3 CCR1 PFKFB3 CSNK2A1 HSD17B3 PIK3CA ARG1 CDK5 SRD5A2 PON1 HDAC8 TACR1 CDK1 PYGL HCK CYP1A1 PTGDR PTPRF CXCR2 PTPN2 PLAT GRM4 FABP3 GCGR BCL2 ADORA3 SLC6A3 EIF4A1 CYP3A4 MMP8 AHCY PTPN11 EDNRA PKN1 CLK1 CDC25B DUSP3 FLT3 BCHE CTSL PGR RPS6KA3 PTGES CYP51A1 PPM1A PGF ADORA2A ADORA2B KLK1 IGFBP3 LNPEP SOAT2 TYMP ALB BCL2L2 TTR AKR1C1 KMO NMUR2 LGALS8 PPP2R5A RBP4 DAPK1 ADAM17 AVPR2 F3 UGT2B7 DRD1 CYP1A2 PTK2 VEGFA CISD1 TYMS AGTR2 PTGER3 FGFR1 SLC5A1 GAA SHBG MGMT CCNB2 CA7 BCL2L1 ESR2 HIF1A SLC6A4 DHODH DPP4 MYLK LGALS3 HRAS EIF2AK3 CDA ABHD6 FNTA FCER2 PTAFR HTR6 MGAM APH1B MME ACP1 GRK2 FDFT1 NOX4 CA4 CA12 CCKBR MAOA CCNE2 KIT DRD4 AHR CDK5R1 MMP2 PPP2CA HSPA8 SLC5A2 HSPA5 ESRRA GAPDH PTPRS FABP1 PPARD GLO1 TACR2 FUT7 TOP2A VCP CCNA1 CYSLTR1 YWHAG NTRK2 KIF11 PTPN1 PARP1 PRKDC HDAC7 HCAR2 CCKAR KCNA3 PLA2G2C CYP17A1 PLA2G7 MAP3K8 CHRNA7 EGLN1 MAPK1 CD81 PRKCH PNP ITGAL SLC16A3 HMGCR CDK9 CA6 ABL1 PLA2G5 POLB SERPINA6 SCD NOTUM NPC1L1 ITGB2 CDK3 SOAT1 HSD11B1 CYP2A6 VDR ADORA1 SIGMAR1 STS RORA ADRA2C MMP13 AKR1C3 ABCG2 SQLE OGA ADRA2A CCNB1 PPARG ADRA2B PPP1CA TNKS PTPRC CCNA2 FAAH
Column: Table_1.XLSX-Sheet1-Unnamed_1

Genes (389): KCNMA1 APEX1 LGALS4 TBXAS1 RXRA CCNB2 SIRT2 AKR1B1 G6PD HSD11B2 MYLK NTRK2 CASP1 DRD4 VDR HSP90AB1 TOP1 RPA1 MANBA MMP13 PTGDR RPS6KA3 HCAR2 OGA MGAM TUBB1 PSEN1 CCNA1 PLA2G2A GCGR HDAC8 PTPN11 PPARD SLC29A1 KLK2 DPP4 LCK PLA2G1B BCHE CD38 SRD5A2 HSD17B14 TNKS HDAC9 PLG LGALS3 MAPK1 MTOR PPP1CC SLC5A2 PREP KIT CA3 PPARG CDK4 HDAC5 CYP1B1 BACE1 NOS2 SYK BMP1 HNF4A CA9 ABCG2 KLK1 PIK3CG PLA2G5 EDNRA MMP2 CCKBR TYMP CDC25B FDFT1 CHRM2 LDHB IKBKB CCNT1 CYP2C9 ADAM17 ITGAL F3 PDPK1 RPS6KB1 GRM5 TTR SOAT2 CDC7 CCNB1 GRM4 NR1H2 ABCB1 SLC16A1 EIF4A1 PPP2CA CTSL NEK2 ALOX15 MAP3K7 POLB GLRA1 FGFR1 HMGCR MAPK9 SELE YWHAG BCAT2 ABL1 MMP3 PTGDR2 ACHE ESRRA AKR1B10 GRK6 CES1 FGF1 SERPINE1 AKR1C3 ERN1 CXCR1 CYP1A1 HSD17B3 ECE1 HDAC3 CA5A PDK1 CXCL8 PLAT OPRM1 TOP2A PRKCH ADORA2A ARG1 CCR1 CDK2 HSPA8 CA1 ABCC1 CPT1A PGR CFTR SNCA CAMK2B MAPK3 DRD3 PTPRS DYRK1B GRK2 ADA HIF1A FABP1 MMP7 TACR1 HEXB MET EIF2AK3 HEXA LDHA PTGER3 HDAC6 NR3C2 PYGB GPR35 FNTB TERT PARP1 AHR S1PR3 HSD17B1 AGTR2 CDK6 PRKDC F2 ADRA2B FCER2 CYP3A4 ESR2 PTGER2 ALK EPHX2 MAPT LNPEP PLK1 GAA SCD FLT3 LTB4R AVPR2 MCL1 SOAT1 MAOA AGTR1 SIRT1 WEE1 KIF11 SLC28A3 PTGER1 PKN1 PTPN2 PTGS1 HDAC7 STS GSTA1 ESRRB MGMT CYSLTR1 TNKS2 GAPDH TNF FFAR1 PTAFR ICAM1 PTPRF FBP1 CCKAR LIG1 ADORA3 FNTA XDH MMP12 ALOX12 CISD1 SRC SQLE SLC16A3 RBP4 CDK1 MMP9 AHCY AKT1 CD81 CYP51A1 ITGB2 ADRA1A CA6 PIN1 MAP3K12 CDC25A TLR9 INSR PPP1CA ADORA2B VCP HTR2A PPM1A VEGFA CA2 PIK3CA DAPK1 MPO CXCR2 HSD11B1 PIK3CD CNR2 NR1H4 DRD1 ALOX5 CSNK2A1 UGT2B7 PIK3R1 LGALS9 APP FAAH SLC6A4 CHEK1 SERPINA6 ADRA1D CA7 PIK3CB PYGL EGFR HPSE IGFBP3 AKR1C1 BCL2L1 PGF MMP8 PLA2G7 GLO1 GSK3B ADRA2A TYMS FABP5 AMY1A TK1 SLC5A4 ALB CDA PTPN6 ADK PPARA MMP1 ALOX5AP KDR TYR NR1I3 PTGER4 CALM1 TACR2 IGF1R HTR6 CES2 NOX4 CYP1A2 AXL CDK5 F10 AURKA HSP90AA1 HTR1B MME SHBG FOLH1 NR1H3 RORC PTPN1 ADORA1 PON1 CCNA2 MAOB PLAU CBR1 SREBF2 SLC6A2 CDK5R1 SRD5A1 ABHD6 PTK2 FYN PYGM CYP19A1 CTSB FABP4 HTR2C AR PTGES CCNE1 PTGES2 STAT3 BRAF SIGMAR1 NPC1L1 S1PR1 CYP2A6 DYRK1A PIM1 PDE4D FUCA1 PTPRC ACP1 ST6GAL1 PFKFB3 ADRA2C NR3C1 FGF2 PSEN2 ESR1 PLA2G10 BCL2L2 PTGS2 DRD2 PLA2G4A CNR1 RORA ALPL MPI IL2 SLC6A3 CYP2C19 CA4 HRAS HSPA5 DHODH KCNA3 CDK9 DAO SLC5A1 HTR2B PNP FABP3 ALDH2 SLC22A12 MIF ALPG BCL2 CYP2D6 PTGIR OPRK1 CYP17A1 DHCR7
Column: Table_3.XLSX-Sheet1-Table_S3_common_elements_in_Polygonatum_sibiricum_and_diabetes

Genes (366): S1PR3 MET ABCB1 SRD5A1 RBP4 LTB4R HDAC6 AGTR2 CD81 COL18A1 G6PD CDK5R1 DRD3 HSPA8 PDE4D PLA2G1B BCL2 ABCG2 PTPRC IL2 MMP2 LIG1 ADRA1D FAAH DRD4 MANBA PLA2G2A PPP1CC CA9 FABP4 PYGL HSPA5 PTK2 GSK3B RORA PARP1 HSD17B1 KIT FOLH1 ALOX12 PTGER3 PPARD CYP19A1 HTR1B HTR2A ADA ACHE IKBKB AMY1A GAA KIF11 MAPK3 MAPK9 PREP PTGS1 GRK6 ADRA1A RXRA PTGER4 SIGMAR1 TYMP CXCR1 SERPINE1 CCNB2 KLK1 FLT3 PTPN2 NOS2 CCNB1 SIRT1 MAOA ALDH2 DPP4 S1PR1 PTGDR2 ITGB2 CDA HDAC7 PPP2CA ESR2 VCP PTPN6 FFAR1 ESRRA HNF4A ICAM1 ALOX5 SREBF2 AURKA NR3C1 PIK3CG SHBG CYP2C9 FGFR1 CA6 BCL2L1 PSEN2 CDK1 CXCL8 HSD11B1 SLC16A1 CPT1A SLC5A1 NOX4 SLC6A3 CYP2A6 KLK2 PLA2G5 SCD NR3C2 SLC28A3 AHCY DYRK1A HSP90AA1 MME CASP1 MPI F3 POLB BCHE PIK3CD CYP17A1 AKT1 PLA2G7 LCK DHODH CDK2 F10 CA2 CYP2D6 FYN FCER2 RORC CISD1 PTGDR CCNA2 ESR1 ADORA1 MAPK1 SLC5A2 CDC25A AGTR1 CDK5 CTSL LGALS4 HPSE MCL1 MMP7 SYK NR1I3 NR1H3 HTR2C ARG1 MIF PTGER1 EDNRA LNPEP ESRRB AR GRM4 ECE1 ADRA2C CYP3A4 CA5A CYP51A1 RPS6KA3 PGF ITGAL SQLE CCKBR PRKDC PIN1 HDAC9 PTGS2 CES2 RPA1 KCNMA1 SELE MMP9 FNTA PTGER2 BCAT2 GLRA1 PIM1 MGMT EIF4A1 GRM5 SOAT1 SERPINA6 PPARA ADORA2B GSTA1 ADAM17 CYP1B1 EIF2AK3 CBR1 F2 NEK2 CHRM2 ABCC1 ADORA2A ALOX15 MAPT ALPL FABP1 PTGES GCGR ACP1 AKR1B10 ADRA2B LGALS9 NTRK2 BRAF HSD11B2 HSP90AB1 LDHA MPO ABHD6 CDK4 HEXA PTGIR TOP1 BMP1 PNP INSR CD38 DRD2 FBP1 CDK6 HDAC3 SNCA PIK3CB APEX1 PIK3R1 PPM1A MMP13 TNKS CNR2 HMGCR DYRK1B CCKAR HIF1A PKN1 PYGB EPHX2 FABP5 DAO CA4 STAT3 HDAC8 FGF1 RPS6KB1 PGR PON1 MMP12 HTR2B CES1 PDK1 PTPRS DAPK1 SLC29A1 NR1H4 FDFT1 CCNT1 MTOR OPRM1 SRD5A2 APP FUCA1 PPP1CA PIK3CA ALB CCNE1 CYP1A2 TERT ALOX5AP HSD17B3 CTSB CA3 PLG CDK9 GRK2 FGF2 PTPN11 OGA PTPN1 TOP2A CA1 PSEN1 MMP3 DRD1 KCNA3 CCNA1 HTR6 ERN1 GLO1 MAOB HDAC5 ADRA2A DHCR7 AVPR2 CXCR2 TTR CCR1 NR1H2 TNF CDC7 SLC6A4 SIRT2 CFTR HCAR2 TACR1 AKR1C3 PFKFB3 GAPDH AXL CHEK1 CYSLTR1 ADK MMP1 EGFR MAP3K7 AKR1B1 CDC25B KDR PTAFR PPARG MMP8 NPC1L1 CNR1 AHR PDPK1 CALM1 TLR9 PLA2G10 ABL1 FABP3 ALPG PLK1 HEXB HSD17B14 PTGES2 MGAM IGF1R SLC6A2 CYP27B1 CSNK2A1 LGALS3 ADORA3 PLAT CAMK2B AKR1C1 HRAS CYP2C19 PLAU BCL2L2 PLA2G4A SLC22A12 CYP1A1 IGFBP3 TK1 BACE1 SRC ALK FNTB SOAT2
Column: Table_4.XLSX-Sheet1-Supplementary_Table_S4_Protein_protein_interaction_PPI_network_cluster_module

Genes (373): MAPT PTGER1 ALPL CES1 KCNA3 CTSB PRKCH PIK3CG PTPRF GAPDH CA5A ADA PTGDR2 CXCL8 DRD3 BCHE SLC22A12 ADRA2A CCNB2 KDR CDK6 MANBA ITGAL PPP1CA FABP5 CYP2C19 KLK2 SYK KLK1 STS PPARD PKN1 S1PR1 MME BACE1 CES2 BMP1 F3 NOS2 ESRRB SIRT2 PTGER4 MMP1 TYR ADRA1D ALB GRM5 LIG1 SCD MET PYGL PTPN6 PTK2 AGTR2 FABP3 HTR1B CISD1 OGA ARG1 PIK3R1 HSP90AA1 PLG CDK5R1 PPP2CA HTR2B MAOA CXCR2 ERN1 FABP4 PGR FOLH1 PTGS1 TUBB1 PLA2G5 TBXAS1 PPARA EDNRA RORA MMP7 CYP2C9 FGFR1 PTPRS SNCA LCK IL2 SRD5A1 CCKAR PFKFB3 PLK1 PTAFR CPT1A CD38 PARP1 GSTA1 VCP MAPK1 CDC7 FLT3 ST6GAL1 RPS6KB1 PLAU CCR1 PLA2G4A SQLE SELE FFAR1 ALOX5AP PTGDR ADORA2B FNTA CDK4 PTGER3 FYN AXL KCNMA1 TYMP GLO1 CA9 PIK3CA AGTR1 CTSL NR3C2 FDFT1 IGFBP3 DHCR7 DRD1 HEXB SLC29A1 HPSE INSR CDC25B CYSLTR1 NR1H4 PSEN2 MGAM CDK9 BCAT2 ABCG2 PLA2G2A TNKS IGF1R CNR1 FGF2 HSD17B14 CDC25A TACR2 TNF YWHAG COL18A1 HDAC8 PIK3CB FABP1 CASP1 ADRA2C HIF1A ALOX5 PLA2G7 HRAS ADRA2B PYGM MMP13 SIRT1 TACR1 SOAT1 PTGIR PDPK1 CYP27B1 ESR2 PREP CXCR1 AR HDAC9 PIM1 HDAC6 NEK2 SLC6A4 CYP51A1 DAPK1 KIF11 DHODH F2 CCKBR CBR1 PTPN2 GCGR CA1 HSP90AB1 OPRM1 MAPK3 HSPA5 PTGES HDAC7 HMGCR AHCY PRKDC PGF CAMK2B PIN1 ALK SERPINA6 HEXA MMP9 AKR1C1 NR1I3 GLRA1 CALM1 ESRRA SERPINE1 BCL2 MGMT EIF2AK3 FNTB STAT3 SIGMAR1 NR1H3 HSD11B2 PYGB ADK CCNA1 ESR1 LGALS3 MIF AVPR2 PTPN1 KIT SLC5A1 ADORA1 SHBG XDH CHEK1 CYP17A1 NR1H2 GRM4 SLC6A3 PDK1 BCL2L1 SLC6A2 BRAF LTB4R CYP19A1 CYP1A2 MMP2 LNPEP CA4 AKR1C3 HTR2A DYRK1A MYLK HTR6 ITGB2 MCL1 CYP1A1 HSPA8 AMY1A MAOB TTR EGFR CA2 ALDH2 CCNT1 CA7 SREBF2 DPP4 PIK3CD APP LGALS9 IKBKB CCNA2 PTPRC PLA2G1B RPS6KA3 ABL1 GRK6 MMP12 TOP2A RXRA MMP3 HSD17B1 FBP1 MPI AKT1 TNKS2 CCNE1 DRD2 PLAT HDAC5 FUCA1 NR3C1 SLC28A3 PPP1CC CYP2D6 DYRK1B NOX4 PTGES2 FCER2 LDHA FGF1 ICAM1 MAP3K7 SLC16A3 CDK2 NTRK2 AKR1B10 ADORA3 PSEN1 HSD17B3 PTGER2 CYP2A6 POLB WEE1 GSK3B CD81 MPO TOP1 ALOX12 ECE1 CCNB1 SLC5A2 RORC DRD4 EPHX2 F10 PLA2G10 BCL2L2 CA6 TK1 UGT2B7 GRK2 S1PR3 APEX1 HTR2C PTPN11 FAAH CYP1B1 RBP4 CFTR HSD11B1 PDE4D CA3 PPM1A HDAC3 SRD5A2 CHRM2 SRC CSNK2A1 ALOX15 HCAR2 G6PD PPARG CNR2 TERT CDK1 RPA1 PNP AURKA ABCC1 EIF4A1 PTGS2 MAPK9 CDA TYMS MMP8 MTOR HNF4A LGALS4 SLC16A1 NPC1L1 ADORA2A TLR9 PON1 CDK5 CYP3A4 SOAT2
Column: Table_4.XLSX-Sheet1-Unnamed_1

Paper: PMC12128605
